Paper: PMC9640600 (part 2 of 6)
Source: Rummagene, which extracts columns of genes from supplementary tables. Genes are given as human symbols even where the study used another organism, and not in the table's order.

Column: 42003_2022_4169_MOESM5_ESM.xlsx-Sheet1-ECFCs_UNIQUE_in_DOUBLE_hit_not_in_normoxic_ECFCs
Caption: 3a and Supplementary Fig. 10a. ~80% of the observed changes could be attributed to BMPR**2**  Supplementary Data 2
Genes (1591): PAICS MON1A TRIM38 SOX17 PPP1R21 PDE4DIP STAT3 NUP50 SNX29 SHMT2 ENDOG GIPC1 MAD1L1 PRICKLE2 HDLBP GNL1 CUTA UQCC3 SRSF5 INTS8 SCD MPRIP ANKRD36C EMP3 ERG AGPAT5 SRGAP1 CDK1 CCDC85B GOLGA4 PRKD2 KLF7 FASN NACA MCTS1 MFSD12 POLD4 PLOD2 ATG3 RPL37 ATP5PB HPRT1 MESD THG1L DNAJC16 DKK1 RCC1 C2CD4B SCAP DEPP1 PMF1-BGLAP RPL41 SHC1 RPL37A NGRN TRNP1 ABCB6 NAPRT YBX1 NFKBIZ COX7A2L SUGT1 NUCB2 RPS17 ZBED8 RPS28 CKS2 IGFBP5 COX5B HSP90B1 C1R SYTL4 TM4SF18 AP2A2 C19orf53 POU2F2 SLC27A4 BTN2A2 MBD3 STYXL1 SHPRH ZNHIT1 TRIP13 JPT1 LYRM7 EIF3M COL1A1 RNF40 RPS8 MTLN CCDC107 TENT5C DKC1 CCT3 STT3A GPNMB CRELD2 PTDSS1 GRWD1 DDX21 RTCA TSSC4 SKA3 TNFSF12 RPL13A PCNX2 HECTD3 ZNF672 SNRPN RRM2 DOHH IMP3 DNAJB1 SLC4A2 SLC18B1 ARHGEF2 GBP4 RPS16 RSRC1 GSN MIB2 PLEKHA1 TBC1D10B TBCA CIT THNSL1 ZFP1 WBP4 EVA1B DIAPH3 SEC22B KLF6 SIL1 FAM50A NICOL1 MRPL41 CAPZB ST13 FAAP20 FSCN1 TRIM28 MAML2 SAC3D1 IPO11 CENPB ADA ATOX1 MRPS2 NTHL1 NAA38 VEGFA KPNB1 FAM50B TRMT112 PARVB CYFIP1 P4HA2 WASHC4 EGLN3 GPBP1 NUCLEOLIN SON TPI1 CXCL2 RNF167 FIS1 CDV3 MTFP1 MANBA NNMT RPL18A HAX1 WDR18 TMEM54 CIRBP CHD2 ROCK1 DR1 ATPAF1 PPIB PRMT5 FNTB SNF8 PLEKHA2 TEDC1 FIRRM NUDC LUC7L POLI RASSF4 PFKL INTS15 NDUFV3 CHD3 XPO4 MRPL9 UBC LDHA TRIM59 COL3A1 TSC22D4 HSPH1 PDK1 RAPGEF1 TIMM17B DYNLL1 ANLN CLIC1 CISD3 MRPS34 UGP2 RPL7A SKIL ARPC1B YLPM1 SELENOM SDHA RHOD RPSA NAIP TTC7B PIH1D1 EVI5 RO60 ANTKMT ZNF420 RUFY1 NUP37 BEX3 PTPRB HES4 SNCG EIF4A3 GOLGA6L4 TAF5 COG8 TMSB10 APRT ALDOA PABPC4 ALYREF GNB1L FAM110A HEMK1 TP53 CKS1B TTLL4 RPL28 SYMPK PRKDC TMEM141 ADORA2A SLC25A39 SLC35G1 WTIP ADPRH VAMP2 CWC27 LRRC70 KANK1 EEF1A1 UBXN1 DNAJA1 MRPL17 ZNF358 ADM MSL3 NEMF SRP68 NT5C2 GPR137 GTF3C5 LAMA5 LAMTOR2 SF3B5 DGCR6L BORCS8-MEF2B MAZ CFAP410 DESI1 DUSP1 BROX ARRDC3 POLR1B SAPCD2 UBE4B USP16 LONP1 DDX27 FAF1 AFG2B NUDCD3 C9orf40 MRPL53 ITGAV GTSE1 H2AX DDX17 MT1F RPL34 NSA2 ZSWIM3 LIMS4 PEX12 GTPBP2 CTDSP1 PEF1 C3orf18 ZNF778 GFM1 TSPYL4 ECH1 IL6 TMSB15B NUDT19 ZNF561 ALDH18A1 NAE1 CDC20 CCT8 RPL5 LSM4 RASSF2 REX1BD UBB SENP5 ACY1 CC2D2A MRPS5 BIRC5 MRPS24 UBE2S TADA3 TLR6 RPL31 CCT6B IER5 PAQR7 NAA10 KBTBD6 YIF1A NSMCE1 PHF14 GIPC3 SKA2 FAN1 ANP32A SAMD1 DCP1A EPC2 PPAN HOXB3 MTRF1L CHAMP1 SNAP29 C1orf35 OLA1 CIB1 NUCKS1 HCN2 NSDHL TUFM MYH9 APOE ANKRD37 SFT2D3 HK2 ARFRP1 TRAP1 SWAP70 SDSL HAGHL DDX20 FARSA LMF2 POLR2L BOLA2B CCDC88A PYROXD1 FTSJ1 TRADD DOK1 DDX5 CREB3 CLPP ZMYM6 NPM3 KTN1 CEP55 TBC1D30 NANS BCL10 POLD2 ZCCHC7 WDR4 COMMD9 UBFD1 CCDC174 POLR1H SERBP1 NAP1L1 LSM2 MAP1B QSOX1 RPLP0 LETMD1 EYA3 SLC37A3 EIF4A2 CERT1 COPG1 NXN VTI1B POLE4 TXN2 ANXA6 OPRL1 ALDH1B1 NMT2 PDCD7 C8orf82 PHACTR1 TRAPPC8 PDLIM7 ARHGAP1 MAGED1 ABCF1 SUMF2 EIF4EBP1 FDX2 PRPF40A EIF2B3 SURF2 RBBP5 MYO1D TNFAIP3 RPL18 EIF3J INPP5D PEX6 FBL LSM12 ARID2 CNTRL TEP1 CD82 MPC2 TMOD2 CARS2 RPL35 PCK2 NDUFC1 MCRIP1 FCHSD2 G0S2 RAPGEF4 SFXN4 CTCF SUPV3L1 CDIPT UVSSA TMEM88 SOCS5 IKBIP CLPB CCNK NAV3 HOXB2 FADS3 NDUFS3 CLIP2 IARS1 TTC21B YARS2 BCAT2 ATXN10 CABIN1 CCT4 CLTB ARHGEF37 MPHOSPH8 RAD54L2 MRPS27 NCAPG PRKAR2A TM2D2 PDXK WDR77 GSPT1 SMC3 ARHGEF11 RCC1L HADHA MT2A H2AC6 NUDT4B CDK2AP2 TYMS HP1BP3 DDIT3 MUTYH SRP72 METTL18 CCDC102A GAMT RPL36 PITHD1 PQBP1 HIF1AN TBC1D10A TUBA4A LUC7L3 TBC1D7 SPATS2L IFT46 CXXC5 MAP3K20 GCDH SEC62 RSBN1L ZC3H6 PPP1R3C RPS21 WDR70 EEF1G TRIR NFATC4 DGAT1 SLC20A1 BLTP2 EEIG2 SEPTIN11 ARFGAP3 SUB1 KDM6A CDK11B TTLL12 ZKSCAN1 YIF1B PCCA FIGN ELOB MAP7D1 SF3B2 NAA80 KEAP1 PTMS SLC4A8 MTR TCIRG1 ARID4B PRELID1 PMVK OAZ1 THBD PYCR1 RPL13 C12orf57 KRAS KITLG UNK LAMB2 CDC50A CYFIP2 RMND5B NCOA4 THTPA JKAMP FGD4 MDH2 SMC4 RPS7 ATG14 RNF181 TFE3 FAM149B1 SF3B6 TCP1 ZBTB7A MYO18A RB1CC1 HSPA5 SCAND1 XRCC5 TNIP2 PPP1R37 EFEMP2 CCDC28B MYL6 HSDL2 CHID1 SLC46A3 CALR CCN2 TARS1 CANX PRPF38A ID1 CIAO2B MRPL44 TMEM115 PDZD2 SNX6 CRACD CLPTM1L SIAH2 PNRC1 BOK ATP1A1 ZNHIT2 SLC33A2 SLC75A1 HNRNPU NENF RPS10 MKNK1 RFXAP PPM1L ZNF581 CDCA8 TMEFF1 ANO6 PDCD11 STMP1 KCTD20 ST6GALNAC4 PRPF19 TPX2 POLDIP3 RTL5 AMPD2 SMARCAL1 CTNNBL1 SNX3 CPLANE2 RAC3 HIBCH GUK1 UBE4A ARSJ RGS3 MYDGF PNMA1 AK1 CDC42EP4 CEP112 KCTD9 MIPOL1 ACOT8 ACADVL KDELR2 PTRH1 FTH1 PACRGL SPATS2 ERMP1 ADAM15 GPX4 ITPKC SFRP1 FLNB BAMBI MRPL54 CRIPT UNC45A UGDH ZCCHC3 NUP62 SLX4IP MIIP CCND3 EHD2 UBASH3B MRPL24 PPID LPP TUBGCP2 FAM120A SYNGR2 FZD6 RPL19 DXO ARID5B SNTB2 PDCL TSC22D2 WASHC5 IKBKE TACO1 ANGPTL4 ZC3H15 AEBP2 MTCP1 TMUB1 LSM11 PDE4D PKD1L1 TOP3A KIF20B SDHB OPLAH USP54 JUNB TRIP12 RER1 IFITM3 DDHD2 LTBP4 OVCA2 LRP11 SHISA5 TMEM219 STK38L KDM5A CHFR CANT1 CLCN3 MPND C19orf33 INF2 BAG4 HSPB8 NFATC3 NR2F6 MRPS9 CAPRIN1 SMG1 ITPRIPL2 FANCG MDH1 PPP1CB HAUS4 FBXL5 PTGIS ARMCX2 REEP3 EGLN2 UBTF IGFBP4 MRPS30 DOP1A SEC23B SLC20A2 CNN2 TMC7 IMPDH1 RPL7 CCM2 DHFR2 HSPA1A FAM13B MRPL52 PPP4R3B ARHGDIB IFITM2 AMZ2 TOB2 MRPS15 DIP2C SHISA4 DDR1 CDR2L AKR1A1 DPP7 TMEM109 CYLD ARID4A GDI2 PHIP TJP1 USP4 FBXO22 NFKB1 PRDX6 NPDC1 DHX9 SLC43A3 PPP1CC DFFA PTCD2 PTPRF MTHFD1 MRFAP1 WDR37 STOML2 SLC1A5 NDUFB1 CLTC AGBL3 DDX41 FICD NELFB ETFB H2AC19 ZNF121 TFRC UQCRC1 HDDC3 HSP90AB1 RPS9 EHMT2 PPP6R3 FEM1A CAPZA1 RPP25 ATP5MC2 MVD ZNF410 UBE2M SERTAD2 ESYT1 CDT1 FSBP ATG2A ZC3HAV1 CCT2 DNAJC3 PGLS AIP IER5L PREB NRDC SPOP ATRIP HYI MRPL23 MAPK8IP3 INTS13 PRCC PFDN4 TM7SF3 STBD1 EIF4A1 ANKRD13B MAP2K5 DDX18 TMEM165 NMNAT1 TPCN2 GCC1 EEF1AKMT4 RPS24 PAFAH1B2 PRELID3B PPIE SBDS NDUFS8 ARF6 COA6 ZKSCAN5 TXNL1 XRN1 NDUFAF8 SLFN11 POLR3GL HAUS7 DHPS SDE2 NGLY1 RNASEH2C STAT5A TP53I13 NPR1 CRK SNRNP40 ADCK2 CCNQ KARS1 FLOT1 BTF3 FAM168B TAF10 CCDC6 SYNPO FAM174C COASY PNKP PES1 SF3B3 DPYSL2 ZNF622 CUL7 PDIA4 LMAN2L YWHAB SLC25A37 RWDD2A CTSO JPT2 ATP5MK CFDP1 KCTD17 MRPL12 KLHDC2 THAP4 ARHGAP45 ATP5MG RPS5 MYLK TYMP C18orf54 MYO1C JOSD2 DCTN1 PAFAH2 CHCHD3 TXNL4A UQCRH SRSF9 TPT1 DNASE1L1 SLC2A1 ZNF117 NOC2L DYNC1H1 ZKSCAN8 ANK1 JTB TRIM69 KIF5B YWHAE BRAT1 MYBL2 HYAL1 ELK4 GOLGA8A GNPAT BAIAP2 PKD1 ADCY4 CCDC34 SCRN3 RPL10A DDAH2 DNAJC7 RPL8 REL ZFYVE19 PPP1R12A AHSA1 STK11 BAZ1B TRMT2A CRNKL1 SNRPD2 ARC RWDD1 STC1 CUBN TOP2A SEC16A SOCS3 MYO5A ATXN2L NICN1 PDS5B SS18 NDUFB5 IDS SSR3 WDR7 FAM114A1 MRPS25 TALDO1 SLC50A1 CCNA2 CLDN10 MOV10L1 POLR3E MAP4K2 LONP2 EEF1B2 EIF3B NUP88 XBP1 SEMA6A OPTN PGAP6 CLEC11A SLC9A3 ZNF862 COL6A3 ZFR FKBP4 ATR SSR1 CHMP4A TFPT RBMX2 CASP10 ICOSLG COMMD6 ETV6 PELP1 AHI1 DNAJA2 HPCAL1 RPL36A SH3BP4 CCDC86 ZMYM4 CXCL3 AURKAIP1 HTATIP2 LAMB3 TIMM23B ADD1 LTBP3 FKBPL MPI MRPS22 MKNK2 RBM3 APOBEC3D IFI27L2 NFKBIA RNPEPL1 PLXND1 CNN3 ARPP19 KIF3B SGTA LRRC59 LIN7C PTOV1 THAP11 SSR4 NAV2 HDGF FOXK1 GSS PPP1R35 GTF3A DAAM1 COX7A1 PKM AK2 EIF3G SERINC5 SERF2 RPL6 UBR2 ODF2 TBL1X DCPS NKAP ID3 PITPNM1 COPB2 RASAL2 RFX1 RRAD SEPTIN5 MED18 RALB H2BC21 FAM8A1 POLRMT CX3CL1 HSF1 FGFR1OP2 CMSS1 RPL23A RNF20 DAGLB BTG2 PSMD1 TMEM250 KLF16 GEM CMC4 CHMP1A PTTG1 EIF3I ECI1 SLC12A4 RUSF1 ALKBH7 STK25 RLF PLIN3 HSPA1B AJM1 COQ5 HEXIM1 SEC61A1 DNAJA4 TYRO3 PPP3CA RBM18 CCNI TOMM70 BPGM RHOC ADGRA3 COPS4 BCCIP BBX INTS3 ZC3H12C PLPBP ACOT11 GEMIN8 MOCOS RARG TAF13 RAP1GDS1 PXK KDELR3 CALCOCO2 ARL2 POR ZNF280C TMEM158 NDUFA11 DUSP5 BMPER TCF20 USP39 GPD1L TMC6 POLR2K MED9 MT1E CISD1 MRPL37 ZBTB20 IMMT MIF LMAN2 GALK1 ACTB HSPA8 STK16 ELMO2 CTR9 SGMS1 EPN1 EEF1D DHH FECH CMKLR1 BCKDHB ILF2 SLC16A1 MLLT6 ZMAT2 SSRP1 LDHB EIF2S2 NFYB ATG101 MALL IER3IP1 ENAH MOAP1 MYCBP AKR7A2 NPIPA1 MCRIP2 PHETA2 SRRM1 CALHM2 CEP104 RPAP2 ARSL RHPN1 NUP205 KRT8 VPS16 RCBTB2 SAP18 L2HGDH AGPAT2 WDR54 SELE SLC38A2 PGP CHKA ENO2 RNF123 ARL10 ZNF668 DYNC1I2 LIX1L EPG5 RDH11 ANKRD9 NDUFB11 ZNF19 SDF2L1 UBE3A DYNC2H1 LARS1 HSPA6 B4GALT2 SLC30A5 WDR24 NUDT21 ACO1 SPTAN1 CDCP1 SRF METRN SERP1 GRAMD1A TSR3 MEX3D PCYT2 CASP12 RRAS MEGF9 ZPR1 RPS10-NUDT3 SPR PCSK1 ILRUN C1QBP TMF1 ZFTRAF1 NUBPL PPP1CA TRABD BHLHE40 TMEM167B PFDN5 CARNMT1 PGM1 ZNF771 PPP2R1A ZNF787 SNX18 EXOSC3 DHX32 TOR1AIP2 KMT2E ARPC4 CDC34 GMPPB CACHD1 CA13 CDKN2A PPP4C SELENOK MAP4 NAA15 UBL4A PODXL ITGB4 MT1X KRT7 SERPINB6 FBXW5 NFATC1 DRAP1 RPS3A INTS11 PIEZO1 LRP1 VEGFB NDUFB7 PDLIM2 RPL24 SLC39A14 HNRNPC PPARA MRPL51 CSGALNACT2 NDUFV1 DNAJC1 ZCRB1 BNIP2 COL1A2 RGPD5 RPS12 BCL6 DPY19L4 SARS1 ST8SIA4 NME2 HEG1 ANKRD27 CRIP1 EIF3K EBPL ACTA2 PAF1 SREK1IP1 CEBPZ B3GNT7 MN1 DDRGK1 VARS1 KIAA0040 CWC25 DDIT4 QTRT1 VIRMA WDR55 SACK1D EIF5A CCT7 ISG15 PCDH12 TOB1 ORAI1 BEX4 COPS6 TWF2 PARP10 MZT2B GID4 OMA1 SOD2 ARMC10 NOS3 RNF213 DRAM2 USO1 SAMHD1 SFT2D2 KALRN RPL26 THOC1 SMC5 PHLDA2 PHACTR2 AHCYL1 ICAM3 AP2S1 SCO2 ATP5PD KIF11 NOB1 NAT10 ITGB1BP1 EDF1 TPP2 EIF3L SNX33 LAMTOR4 STUB1 PSMD4 SLC35E1 RACK1 ME2 RAB11FIP1 COPS5 SMTN LYAR MAEA ZNF512 CTNNAL1 CSE1L GGCX TMEM117 ZDHHC17 SIX5 IGF2BP3 DNAH1 MLXIP DDX11 TMEM154 SLC25A46 F2RL2 UXT GYG1 HILPDA POLR3D ZNF185 DNAJC4 DDX50 TP53INP1 CXCL8 DNAJB2 RELL1 DARS1 TMEM214 PSMB5 EIF3E MANF FAM162A SERPINH1 NUP214 MMS19 SLC25A1 RBCK1 ING1 CCNB1 POLR1E RAC1 CDK6 HCFC1R1 ADAMTS4 ATOH8 RAB8A PRPF8 SRPRB ENO1 MMS22L CDC42EP2 ALDH6A1 ANAPC7 DTX3L PPA1 SURF1 ILK TSC22D3 ZBTB8A DHRS4 NADK TXNDC17 EIF3A PDHA1 DDB1 BCL3 CREBRF PDCD2 RPL39 ZNF524 PDHX CCDC50 SART1 SESN2 BNIP1 CHCHD10 GADD45GIP1 ASF1A NEXN PLIN2 THADA MAP2 GPRC5A FAU NUDT16L1 RMND1 KRT19 MRM1 SLC5A3 MRPS18A P4HA1 SBNO1 SSU72 GTF3C1 GDAP2 PASK WARS1 ZNF829 PRMT2IP ATP5F1D PIGC ANKRD28 TIMM50 PDK4 UPP1 DBNDD2 GLTP RPS27A GLE1 H1-0 HDGFL2 ATP8B2 MRPL48 CLTA PRDX5 RPLP2 CLSPN MLKL MPST PTPN14 NCAPH2 GOLGA3 VAMP5 TRMT1 PREPL ZNF593 NSMF TCEA3 ZNF691 BTBD19 TSC2 CUX1 HNRNPDL GREM1 TUBB4B RAB10 FBXL15 RFX3 WWP1 RARS1 KANK3 SNIP1 ANKRD46 FSTL3 EIF2S3 COMMD2 FAM220A SUPT16H RPL32 RERE KCNC4 RRP12 PTPRK GDAP1 C11orf96 SRSF4 NFKB2 CTSF BORCS6 ARPC1A MMP17 NFU1 RBM38 SLC9A1 ZBTB47 DSE MYL9 RNF208 FBXL20 FAM241A DEPDC5 TLE2 IGBP1 GUCD1 FKBP8 AGPAT1 ALG1 BUD31 ZC3H13 WIPF2 UAP1 UTP14A SP2 NOL3 THY1 IL33 MGLL IFI6 AQP3 RALBP1 RGS4 FAM76B CNPY3 CEBPD ZNF398 EMC9 TTC9C GEMIN6 GJA4 SLC25A5 IDE SAR1B SHISA2 AAK1 MRPL1 NDUFA13 BOD1 AURKB IFT172 TRAF1 DMAC2L SLC35A5 NRARP NPM1 RHOBTB3 UBA52 DUSP12 NCOR1 ACOT7 STK17B SUDS3 RPS19 PIGW SOD1 MPPE1 HTATSF1 MINDY2 UFC1 RABAC1 PWWP2B NUDT5 AKAP13 G2E3 EIF3H ZSWIM6 FKBP2 CHORDC1 GPS1 STARD10 CCDC3 HEY1

Column: 42003_2022_4169_MOESM5_ESM.xlsx-Sheet1-HPASMCs
Caption: 3a and Supplementary Fig. 10a. ~80% of the observed changes could be attributed to BMPR**2**  Supplementary Data 2
Genes (400): ALDOC OPN3 IFITM3 CFAP96 TCAF2 LMNB2 SLC25A13 EPHB2 YTHDF1 LACTB2 LPIN3 ZC3H7B SIK1 SPDL1 NCAPG SHFL TBC1D16 PNO1 TRIM69 PEX6 CENPU OIP5 CHST3 ZHX1 IRF9 DCAF16 DENND6B ZNF326 RPS6KA4 LPCAT2 ARMC2 RBSN C1QTNF5 DUS1L TMEM138 METTL14 POLR1A MAD2L1 ZNF174 ARHGAP1 MYLK MECOM ZNF764 PARD3B GYS1 PLEKHG3 AK4 TAF9B RAB7B TCF21 LARS2 MED20 TF CABIN1 ABCB11 ANKRD35 INO80 NOL6 INTS7 PPRC1 PRR14L AIMP2 MYH9 ADAMTS7 APC FILIP1L RPTOR GPATCH11 PARPBP TWNK NCKAP5L MSH2 IFIT1 FANCC PRPS1 EVC PBK NUDT16 TMEM119 NEIL3 ARVCF RCL1 NOLC1 FOXP2 H4C8 COX18 ZNF577 GAPDH GLIPR2 TFCP2 CEP131 EDN1 ZC3H11D NARF PMM2 FAAP100 TNFRSF21 CDK20 GINS2 ZFTA SPRING1 ALG10B RTN4IP1 KIAA0513 KCTD12 MED24 ENO1 SDC1 MXI1 NBPF10 HMCN1 UHRF1 HDAC11 ZNF276 KLHL17 ZNF365 FAM220A TAOK2 HNRNPAB ATP9B LRIG2 MCM7 SH3RF3 NDUFA9 ZNF516 TMEM86A IL36RN MAGEF1 SENP1 STIMATE-MUSTN1 GPAT4 IL32 ADAM19 DKC1 ZNF264 STAT5B ZNF395 CMKLR2 TBX2 RAB3D TIPE1 TMEM212 CENPW ARL4A NUDT3 SHISAL1 PHTF1 WDR27 MYBBP1A CDK19 IFI27 EPB41L2 SLX1B GINS1 PLOD2 FAF1 PLCG1 COBLL1 PC ZNF329 ANKZF1 AHCTF1 GBE1 COA7 GPI ZXDA SLC38A6 ZDHHC7 IFIH1 NCDN PGM1 ZNF717 RAD54B TMEM117 STRN4 MAGEE1 TMPO TPI1 FAM53B GRAMD4 EXOC7 KDM6B KIAA0586 OTUD3 CPEB1 SERGEF HTT BRCA2 TMEM192 TSPAN9 TIMM23B NDE1 POLQ LDHA BNIP3 GASK1B DDX28 SLC24A1 H2BC5 MAPK12 ENO2 GOLIM4 BLOC1S3 DHX33 NMNAT3 H4C15 URB1 PFAS CDKN2B UTP15 CALHM5 MEIS1 VDR ETFBKMT TMEM129 CREBBP ZNF708 DDX60 TDRP AMD1 PLIN2 HMGXB3 SLC67A2 POFUT4 CEMIP2 FURIN KCTD11 PFKFB4 ILF3 ZNF283 ZNF229 PCBD2 POLR1B CACTIN BNIP3L WIZ EFNA5 TRERF1 WASHC2A MBNL1 BBS4 PDE4C PEX10 NREP RRP1B PCDH9 CDH6 ARPIN SLC25A44 TRIP11 MED27 XYLT1 GPAT2 GATC ARMCX5 DAAM1 LRRFIP1 GOT1 FCF1 SCO1 CDC25C MDM4 FRK SCFD2 SNAPC4 SHPRH C1orf21 RMDN3 ZNF304 DCAF8 TMEM45A KCTD10 CDK10 IFRD2 BPGM PASK SLC5A3 MCAT CXXC5 MAFB TEX2 SLC16A3 DPP8 POLR2B CUBN ITPR1 CCN3 NUFIP1 DLX1 LYRM9 IFT57 SLC8A1 ORAI2 HNRNPR TMEFF1 TIMELESS VWA8 ZNF367 PARP1 PPP1R13B WDR91 GNG2 DCBLD1 AHNAK2 ESCO2 CDK1 TRAIP ABHD11 GEN1 P4HA1 GPD1L TP53BP1 ARL10 RCHY1 CTTN ELAC2 GATAD2A VEGFC CKAP2L NDRG1 IL36B FEN1 IKZF4 NUAK2 MMP16 IGIP KMT2C KSR1 IPPK DZIP3 MSTO1 PEX26 BDH1 PHACTR2 ALDOA B4GALNT1 TRMT5 MET CD248 MCAM RGPD5 TANC1 WWTR1 CCDC134 PLAU THEMIS2 NLRP1 ADAMTS14 GTSE1 CCN2 SMC1A EMSY INKA2 DGKG SAP130 SURF6 CDK5RAP2 TOP2A BRI3BP ZC3H6 FUBP1 HOXA3 POC1A SVIL MXD1 ZFP82 ZNF555 NFKBID SLC39A13 CENPI NCKIPSD FAM185A MCM3 TJP2 CDC45 IL11RA DTX3L SKA1 BIRC5 CTPS1 ARMH4 APOBEC3B HERC3 LRP8 TREM1 PCYT2 PPM1F ACAD9 AEN ZNF236 SP100 ALG1 EGLN1 PIP5K1A PPP1R13L FBRSL1 TTYH3 TKFC TULP4 USP13

Column: 42003_2022_4169_MOESM14_ESM.xlsx-EC_Overlaps-Adeno_EC_ECFC_EC_Overlap
Caption: from our models and other published datasets are listed in Supplementary Data 10 and **11**  Supplementary Data 11
Genes (204): METAP2 NOP53 NOS3 HOXB7 DPYSL3 MYBL2 OSGIN2 CRACD SLC38A2 DDX11 ADAMTS1 ID1 GALNT7 SLC48A1 SS18 TTLL12 IFIT2 BMPR2 PTPRB PFN2 ADD1 NAV3 NACA CEBPB PNPO EGLN2 ACOT11 CCDC85B MED16 RHOBTB3 NAP1L1 MKNK2 GNL3L SLC35A5 RRM2 PTTG1 SYNPO SHISA5 FLNC ZNF622 TM2D2 LIX1L MPRIP GRB14 KNOP1 ZNF561 SLC39A14 NOX4 FAM114A1 RGS4 ICAM3 CDCP1 GIPC1 CDKN2A SOX17 TRIM38 UBE4A IARS1 DNAJB4 DDB1 JKAMP TMEM154 CCDC50 TNFAIP2 MAP7D1 NFKBIE CDC42EP2 DKK2 DHX32 DIAPH3 KLF2 TMEM250 SDC4 NBEAL1 PLEKHA1 PLOD2 POLD4 SWAP70 BTF3 RACK1 DKK1 SQLE LAMA5 INTS3 THBD BTBD19 ATOH8 TNFRSF1A CSF1 SLC18B1 AAK1 DHH SKIC2 PAFAH2 PABPC1 MYOF NFIB DYNLL1 IKBKE PPP1R37 NAP1L5 RPS2 KIF1C TMEM54 TMEM167B FAN1 SHC1 ABCB6 MLLT1 PRPF8 IGF2BP3 NHERF2 SNTB2 GPRC5A LRP11 NNMT C1R TRNP1 SMTN NOB1 P4HA2 F2RL3 TNFAIP3 POLDIP3 CDC50A RALB ABLIM3 TLN1 EIF3A TRAPPC8 ADAMTS4 SEPTIN9 FLI1 SSBP2 TNIK FST ATP8B2 RASIP1 GTF3C1 TBC1D10A TADA3 NUDCD3 SFT2D3 ANXA11 CFAP410 THEMIS2 SLC12A4 ERCC2 TTLL4 MLLT11 ILF2 RRAS MAGED1 LIPG FLNB ANGPTL4 MALL ITGAV TOP2B FZD4 DDAH1 STK11 TASOR SPOCK1 LMAN2L PODXL C8orf82 LUC7L3 STMP1 IGBP1 PTP4A2 WASF1 CALHM2 UBFD1 CLCN3 KDELR3 COPG1 RNPEPL1 CPT1A DDAH2 HNRNPC PNMA1 DYNC1I2 HDDC3 DYSF THADA MVD IRF6 KLF6 EDIL3 CTDSP1 SLC30A5 NDUFC1 SH3TC1 OLA1 ASF1A PLXND1 SHISA2 NMT1 TRIM5 DIPK1B SERINC5 SIPA1 MDM2

Column: 42003_2022_4169_MOESM14_ESM.xlsx-EC_Overlaps-Adeno_EC_IPAH_PAEC_Overlap
Caption: from our models and other published datasets are listed in Supplementary Data 10 and **11**  Supplementary Data 11
Genes (37): PAM PKIG CEBPB HERC5 AHNAK RNF146 RHOB GRAP CCL2 TUBA1A MDM2 PIP5K1C TIMP3 ATP6V1H RELN DHH F2RL3 LYSMD2 ZNF185 SH2D3C TMEM167B C1R COL4A1 NOS3 LOX TSPAN13 RET IFIT3 HTR1B ERV3-1 PTPRE TNFRSF21 RAI2 TSPAN15 MAX TRAPPC12 TOGARAM1

Column: 42003_2022_4169_MOESM14_ESM.xlsx-EC_Overlaps-ECFC_EC_IPAH_PAEC_Overlap
Caption: from our models and other published datasets are listed in Supplementary Data 10 and **11**  Supplementary Data 11
Genes (62): CEP104 HSPA1A HEY1 SLC15A3 KITLG EXOSC4 TMEFF1 DNAJB2 NAV2 GTPBP2 CEMIP2 TIMP3 TOM1L1 ZNF117 NOS3 F2RL3 LAMB2 COL12A1 THY1 RASSF2 ADAM19 FDXR HOXD1 EPHB1 HES4 MYL9 COL6A2 DHH LBH TMEM167B NFKBIA JUNB MDM2 FSTL3 C1R MMP17 RBM24 FBN2 SOD2 GPRC5B TSC22D1 SPNS2 CGNL1 NRARP KANK3 IER5L TYMP FICD CDK6 HES1 ZNF185 PDZD2 KIAA0930 SLC35E1 ISG20 ATP5MK CEBPB B3GNT7 ELOB TSPAN13 SULT1A1 DUSP1

Column: 42003_2022_4169_MOESM14_ESM.xlsx-SMC_Overlaps-Adeno_SMC_ECFC_SMC_Overlap
Caption: from our models and other published datasets are listed in Supplementary Data 10 and **11**  Supplementary Data 11
Genes (92): TCAF2 CMKLR2 NARF TMEM233 PPP1R13B GBE1 ALPK2 LMNB2 IFIH1 LTBP2 ADAM19 CA9 PMM2 IFITM3 ITPR1 MAFB AHNAK2 ABHD11 BCLAF1 TRIM69 EEF1A2 IFRD2 PPP1R13L ZNF581 C1QTNF5 MXI1 PLIN2 DKC1 AIMP2 LDHA IL36RN PCYT2 NUDT3 FBXW4 PCDH9 ZNF516 TPI1 VEPH1 CCN2 RHOJ NCDN NOL6 DARS1 XYLT1 AK4 INTS7 FKBP14 ZNF395 TIGAR HNRNPAB KIF14 GYS1 SEC23IP PDE4C SMC5 RRAGD H2BC5 ITPR3 COXFA4L3 IFIT3 RAB13 GPI THEMIS2 ALDOC STX17 TSPAN9 FEN1 WWTR1 EDN1 ENO2 DLC1 ARMH4 PLAU PFKFB4 NDRG1 DTL POFUT4 TULP4 BNIP3L CTPS1 SLC16A3 ADAP1 BNIP3 MCM6 ACVR2B PGM1 RAB3D INKA2 EGLN1 ARL10 IL36B MYBBP1A

Column: 42003_2022_4169_MOESM14_ESM.xlsx-SMC_Overlaps-Adeno_SMC_IPAH_PASMC_Overlap
Caption: from our models and other published datasets are listed in Supplementary Data 10 and **11**  Supplementary Data 11
Genes (73): NADK MT1M ENO2 GLMP KIF20B VEGFA SSPN FECH PIK3C3 CPAP MVD SPAG4 PDK1 ASNS DHCR7 QPRT MYBL2 KIFC2 NPTXR CAPG EME2 SMC5 RSPO3 POLD4 SLC22A23 COXFA4L2 GABBR1 ACOT1 ACE PHETA2 PSAT1 IFITM2 FADS2 IFITM3 ITPR1 FDFT1 IDI1 RARRES2 H2AC6 KPNA2 H2AZ1 GPX3 ZNF471 MTFP1 ZNF395 SQLE CD68 DTL YEATS2 SLC7A5 MFAP4 STEAP2 TET3 FMOD RASL10B PFKFB4 LMNB2 SMN2 CHURC1 HSPA1B NPTX1 ACAT2 FEN1 H6PD MSMO1 IFIT3 PTGIS KIF14 ABCA3 CRISPLD2 ALDOC CIP2A SLC2A1

Column: 42003_2022_4169_MOESM14_ESM.xlsx-SMC_Overlaps-ECFC_SMC_IPAH_PASMC_Overlap
Caption: from our models and other published datasets are listed in Supplementary Data 10 and **11**  Supplementary Data 11
Genes (84): ZNF276 POLQ AURKB PARP1 SKA1 MAD2L1 CDC25C NCAPG ISG15 TMPO NASP SAMHD1 TOP2A CKAP2L GINS2 OTUD3 ITGA6 ESCO2 PCLAF DLGAP5 GINS1 KNL1 SMC5 IFITM3 ZWINT IFIT1 INCENP NCAPD3 GTSE1 CDK1 ALDOC KIF4A DOCK10 APOBEC3B KIF11 KIAA0586 CDC45 ZNF395 IFIT3 UHRF1 ITPR1 DCP2 NEIL3 SPRED3 BBS4 PKNOX2 ENO2 PARPBP GOLIM4 IL32 EPM2AIP1 FEN1 POC1A PFKFB4 IFT57 TRIP13 LY6E CENPW KIF14 ANKZF1 TIMELESS BRCA2 KIF24 ZNF236 PBK ASF1B IFITM1 SHISAL1 DTL IFI6 RAD51AP1 IQGAP3 IFI27 CDCA5 BIRC5 SHCBP1 GASK1B CEP55 LMNB2 H4C15 PLA2G4C HTRA3 ARHGAP11A CCNA2
